Paper: PMC7041489
Gene lists read by software from the paper's tables and supplementary files (Rummagene). Names were converted to human gene symbols, whatever the organism studied; row order is not kept.

Column: v1.xml-Table_1-Gene
Genes (7): AMDHD1, CYP24A1, CYP2R1, GC, HTR2A, KIF4B, SEC23A
